Gene lists read by software from the paper's tables and supplementary files (Rummagene). Names were converted to human gene symbols, whatever the organism studied; row order is not kept.

Genes (10): ACTB, BGN, CCN2, COL1A1, COL3A1, DCN, FMOD, FN1, GAPDH, IL6
Column: fphys-10-01098.nxml--mRNA
Caption: matrix metalloproteinase-2 (TIMP-2), tenascin C (TNC), tenomodulin (TNMD), and vascular endothelial growth factor (VEGF) (**Table 1**)  List of tested genesMKXMMP-2RPLP0SCXSMAD-2SMAD-3SDC-4TGF-β1TIMP-1TIMP-2TNCTNMDVEGF

Genes (8): MKX, MMP2, RPLP0, SCX, TIMP1, TNC, TNMD, VEGFA
Column: fphys-10-01098.nxml--mRNA_1

Paper: PMC6733963
